Paper: PMC8615532
Source: Rummagene, which extracts columns of genes from supplementary tables. Genes are given as human symbols even where the study used another organism, and not in the table's order.

Column: biomolecules-11-01577.nxml--Biomarker
Caption: quickest options to distinguish TBI cases from controls when focusing on one individual biomarker. **Table 1**  A threshold value analysis (overall diagnostic accuracy, accentuated for specificity) for the biomarkers shown in Figure 2 is depicted. The determined threshold values are depicted in blue. AUC = area under the curve; TBI = traumatic brain injuryTBI biomarker of the central nervous systemS100BNSEGFAPBDNFAcute phase proteins as TBI biomarkersIL-6FerritinLDHNGAL
Genes (6): BDNF ENO2 GFAP IL6 LCN2 S100B
